Paper: PMC7585184
Gene lists read by software from the paper's tables and supplementary files (Rummagene). Names were converted to human gene symbols, whatever the organism studied; row order is not kept.

Column: 12890_2020_1316_MOESM1_ESM.xlsx-Sheet1-Unnamed_0
Caption: analyses showed that these hub genes were all down-regulated during PTB development (detailed in **Supplementary Table**)  Additional file 1
Genes (10): CCL20 CXCL8 F3 ICAM1 IL6 MMP9 PLAU PTGS2 THBS1 TIMP1
